Paper: PMC11985509 (part 2 of 3)
Gene lists read by software from the paper's tables and supplementary files (Rummagene). Names were converted to human gene symbols, whatever the organism studied; row order is not kept.

Column: 41467_2025_58704_MOESM7_ESM.xlsx-NES_vs_WT-Unnamed_1
Genes (1031): KIF2A, RPL10, MATR3, PRDX2, ATP5MF, CCDC50, SH3BP4, EIF4A1, GRAMD2B, TRAM1, RBM17, RPL32, ZNF207, DNAJC1, SRSF5, SENP2, SVIL, H1-10, PPIP5K2, ZFP91, CFL1, SREK1IP1, CABLES1, GTPBP6, EPB41L4B, SRGAP1, SNW1, MTA2, SPICE1, ERCC3, RSBN1, TAF4, MAP7D2, HSP90AB1, PRKAA1, CLK2, ACIN1, MAP7, SNRNP70, EEFSEC, TCERG1, DDX23, POLR1G, TCP1, GOLGA2, UBAP2L, H1-2, TTC3, LDHB, GTF2F2, FABP5, RPS3A, RRP12, PRPF3, THOC2, TAF10, POLR2C, CDC42BPB, DDX47, WDR77, MTDH, CWF19L2, TANC2, NUCLEOLIN, BRD9, H1-1, PLEKHO1, FNDC3B, CPS1, OSBPL3, GFOD1, NOSIP, TMCO1, IFRD1, MAP4K3, NCAPD3, ALPP, UNC45A, SP110, EIF2S1, YTHDC2, AMPD2, POLR1B, RAN, AFF4, RPL18, EIF3I, TUBB6, SEC62, NSRP1, CDK12, SLC25A3, HNRNPU, MED11, OTUD4, CDKN2AIP, DDX52, PPL, HNRNPA1, EXOC5, AP3D1, RFC2, KIF23, FUS, RPL26L1, TANC1, SEC61B, NFIA, TRIO, NOSTRIN, COBL, RPL9, RNPS1, SF3B1, CBX3, RPL31, TSPYL2, ATXN2L, NRDE2, ESYT2, CD2BP2, RPL12, NOS1AP, NKAPD1, SCRIB, EDC4, LAS1L, ARHGAP10, PRPF19, PRRC2C, TXLNA, EMD, RCC2, BUD13, RPS5, TJP1, RPS26, FAM120A, C1orf35, TAF6, GPKOW, PSMA5, RRP1B, RBBP6, RBM27, MED31, FLII, DKC1, HBS1L, PIH1D1, MAP4K4, RFC3, SBSN, KHDRBS1, SERPINH1, ATP5F1C, GTF3C1, SACK1D, SART1, RPL34, RPL26, THOC1, EIF5, CAT, SMARCE1, AHCTF1, FLNA, ZCCHC17, SRSF11, CALML5, PPP1R12C, PABPC4, SMARCA5, CKAP2, EXOC1, HEXIM1, PPP2R2A, HSPA1A, GATAD2A, NOP56, RPL29, CAAP1, NOL7, FBXO45, POLR2A, EEF1D, CC2D2A, BUB3, DDX27, NF2, MED29, GPATCH1, ZMYM1, LRRC47, SCAF11, NOP14, RPL11, STIM1, NKAP, CDK5RAP2, C12orf43, GTF2H1, FMNL2, EIF4B, RBM26, WDR3, PCM1, SPOUT1, ANKHD1, TAF9B, RPS9, TAF2, AAK1, FARSA, SRP14, MED1, PDIA5, SRSF10, KLHL7, H1-4, FRG1, KIF5B, MAGED2, RPAP2, MED21, NAT10, NOP16, RPL15, MCRIP2, RPS19BP1, GTF3C5, RPS23, PPP1R12A, PHB2, POLR2H, GRWD1, GOLGB1, RPS17, BAG2, REXO5, H2AZ2, ARHGEF7, SRRM1, ARAF, ASPH, RASAL2, HELLS, HSP90B1, EWSR1, ERC1, IQCE, RALGAPA1, TBCCD1, EIF3E, SFPQ, KNOP1, RPS20, CTNND1, ATP2A2, ABCF2, GRAMD1A, RPL27, BCAS2, SMARCC1, PABPC1, MED8, MAP4, RBM14, ENO1, AGAP3, SMAD2, CCT7, SON, LRRC59, PRPF40A, EEF2, LUZP1, DNAJC30, ERAL1, NOP9, PHLDB2, GKAP1, CETN2, ZRANB2, S100A10, C1orf174, CEP55, FXR2, PBXIP1, PDCD2, TPX2, GPATCH4, TUBA4A, RPL23, GULP1, HSPA6, GTF2H2C, OSBPL6, FIBP, IQCB1, DDX18, DNTTIP1, PIP5K1A, MYO5A, NAF1, SEPTIN2, U2AF2, DDX17, HKDC1, RPL22, LUC7L, PLEKHA2, TMCC3, PELO, RSRC2, KIF14, MINK1, RACK1, ARID2, TSPYL1, FARP1, C19orf53, MCM7, RPL14, DPM1, NOP58, RPSA, SRRM2, FAM13A, URI1, HNRNPH1, EZR, POLR1C, MICU2, CLINT1, TPI1, EEF1G, PKM, SPTBN1, PPIL4, PHGDH, FARP2, DARS1, CSNK2A2, MCM5, TAF8, ATP5F1B, YWHAB, AATF, ATP5F1A, PNN, TCF25, TOP1, AHNAK, RUFY1, GNL3L, BMP2K, KIF21A, ARL6IP4, ECM1, CAMSAP1, H1-5, RPS3, VIM, MED6, LSM14A, SLC16A7, CDC5L, MACF1, PLK1, OXA1L, EIF2S2, PRPF6, HSP90AA1, CCT4, SRSF3, YWHAZ, NEURL4, TXLNG, PHLDB3, CEP170, FMR1, CCPG1, PTPN13, ABCD3, LARP4, EPS15L1, RPL17, NOM1, NHSL3, LTV1, KIF4A, MYO9B, RBBP4, ANKRD50, DCD, ACSL3, CDC6, RPL13, MYL6, HSPA5, IARS1, DYNC2I1, ARHGAP23, DIAPH3, AURKA, LPL, ATP1A1, DDX24, HMGXB4, TNFAIP2, RAD50, SAP30BP, KAT7, MRPL14, SMOC1, RPL18A, POLDIP3, ODF2, EIF4G2, CEP350, RPL8, CISD3, CDV3, USP10, PRKCI, RPL21, POLR2E, CKAP4, TRRAP, CASC3, PHTF1, H2AC6, TRMT10C, KPNA1, SDF2L1, H2BC14, SACK1H, UBTF, AKAP9, SMARCA4, PRRC2B, RPL38, RPS7, YTHDF2, AGTPBP1, BOP1, DDX60L, EXOC2, DHX16, MYCBP2, PFN1, TSC1, MORF4L2, NRG1, C2CD5, ARHGEF2, HSPB1, SUPT7L, CHD1, RICTOR, PKP2, SLC25A10, SRRT, SBF1, CCT8, DAXX, ATRX, ELOC, NGDN, PCBP2, USP6NL, IQSEC1, NUMBL, NONO, FTSJ3, HADHB, FZD6, HIGD1A, PCNT, KTN1, MYO1C, EFCAB7, SLC25A6, SEPTIN11, EIF4A3, BMS1, NHERF2, PCBP1, DEK, PRP4K, DSG1, TAOK2, TRIP12, PKN2, STON2, SRPRB, RPL19, DIP2B, HNRNPC, CSNK2A1, AP2A1, MAP7D1, UACA, TDRD3, POLR2M, NOB1, FAM76B, ZBTB1, MED9, CHAF1B, RTCB, CHERP, PDIA6, CCT6A, MED23, RPS19, MPHOSPH10, WTAP, TBC1D2, REPS2, CSNK1E, RPS27L, RPS18, NHSL1, ANKZF1, ANXA2, LRRFIP1, SBF2, RBM25, UPF3B, ATAD3A, SMARCC2, H1-0, AP2A2, TAF3, NUSAP1, POLR1E, CLTC, CDC20, DAB2IP, GPATCH8, SDAD1, RPL35, FBL, FMNL3, UTP14A, MAGEB2, NUFIP2, JPT2, IPPK, LYAR, FIP1L1, SEPTIN7, TMA16, SLK, TUBB4B, TAGLN2, SLU7, RAB11FIP1, MLLT10, PGAM5, AP3B1, SRP68, SNX9, SLC16A1, MYO1B, PHF6, DDX41, PPFIA1, RPS12, SLC25A1, TMPO, CAVIN1, CAPRIN1, EEF1E1, IMP3, ATP5PO, RAB8A, PRRC2A, RSBN1L, THOC6, IQGAP1, CLIP2, FBN2, ELOA, LGALS1, TECR, NOP53, SMC3, RALBP1, TAF5, GAPDH, ANXA1, RPL4, CETN3, TAF15, SYTL4, NDUFA9, AP3S2, NOL12, JUNB, CABLES2, SLC25A5, CCT2, MED24, RPLP2, PPP2R1A, SF1, SNRNP27, CAPZA1, IK, LDHA, EPB41L1, SRSF6, RRBP1, RP9, BAIAP2, CEP43, THRAP3, EFTUD2, DYNC2I2, SMC4, RPS8, SPATA2, MTCL1, ZC3HAV1, ZYX, UTP3, SGO1, ZNF800, PRPF38B, PKP3, HSPA8, G3BP1, DNAJA1, U2AF1, SF3B3, AKAP17A, RIOK1, SND1, MTMR1, TUFM, PHETA1, EIF2S3, PPIA, DDX3X, LIN7C, CALM1, EPB41L5, RPS2, TRIM29, CCNT1, NIFK, CPSF6, SQSTM1, RPAP3, MED20, JAK1, TBC1D10A, MYO1E, SREK1, RPL7, MED15, SCAF1, NOC4L, UFL1, MAP2K3, CCDC86, TBL2, DDX10, SYNE1, ANKRD26, RARS1, ARHGAP26, POF1B, DDX1, EIF3F, DDX54, ABCF1, CDK1, SNRNP40, RPL3, TACC2, RPL7A, BAZ1A, PLCD3, BBX, DHX15, DDX5, NFXL1, MCCC1, BAIAP2L1, VANGL1, KPNA2, AFG3L2, IMP4, EIF3C, JPT1, SCAF8, PUF60, PPP2R3B, ECT2, UBA52, NHP2, YME1L1, TAF1, HMMR, ZBED5, TFAM, LUC7L2, SLX9, PSIP1, ELOB, UTP20, RPL6, THOC5, MED7, GTF2F1, SURF6, SGPL1, TRA2B, DDX46, MED16, ANKRD11, PRKAR2A, SQOR, SEC16A, JUP, PDCD2L, EIF2B5, KARS1, PIK3C2A, RAB34, TADA3, TOR4A, RPL24, NIPBL, DNTTIP2, NUMB, CPSF7, AIMP1, PRMT5, MKI67, TARDBP, DMD, RBMX2, ERCC6, RPLP1, MED12, PTRH1, MOV10, FAM111B, GTF2H3, CDK5, AIMP2, CPLANE1, MAT2A, DTX3L, AHI1, ESF1, PHF8, MYH9, PLEC, POLR2B, RUVBL1, FAM13B, PINX1, CAV1, TFPI, PRKDC, EIF2B4, MSN, TAF5L, TPM4, TRIOBP, PRC1, TFIP11, TES, PLEKHF1, SERBP1, MCM3, RAB11FIP5, RPL30, DYNLT2B, MICU1, DGKD, MFAP1, CEP78, ACACA, EIF2A, CSNK1D, KLF5, CTTN, ZNF281, ABI1, RPS4X, H3C14, DDX60, CEP290, LMNA, RPLP0, H2AC14, NTPCR, PRDX1, IFI16, DSP, SDCBP, EIF5B, EXOC4, CEP164, RPL10A, EDF1, EXOC7, CHD2, SNU13, HOXA5, WBP11, RAI14, PNPLA6, MED28, ARG1, DSC1, YWHAQ, C12orf57, SMC1A, EIF3A, PCLAF, SLC25A11, EXOC6B, NPM1, RPS13, AGK, SRSF4, DTWD2, AURKB, CPT1A, RPS25, TBC1D10B, EIF3D, CHD4, CEP131, KPRP, COPA, USP7, RAB11FIP2, ATXN2, DYNLRB1, ARGLU1, GNL2, H4C9, SLC25A13, RBM15, RPS27A, ACADM, CCT5, RALGAPB, GTF2H4, DNAJB6, LARP1, NOL10, RPS6, TRIM28, EPRS1, PHLDA1, FEN1, TAF7L, SNRNP200, TSLIG3B, MPRIP, SUCLG1, TTC17, NAP1L1, RPS14, PC, POLR1A, TCOF1, DOCK7, TJP2, COPE, GTPBP4, EIF3B, TSR1, TMCC1, CC2D1A, MED30, RPS27, CAVIN3, AHNAK2, TCEA3, GNL3, KANK1, EP300, MNAT1, PGK1, ANKRD12, MED4, CCT3, MELK, JPH2, MYO6, SLC35E1, AP2M1, OSBPL8, ATAD3B, MED27, SFI1, MED22, MSH6, METTL13, SACK1B, RPS15A, AP3S1, MED26, CCDC47, BOD1L1, CDK11B, EIF3G, SNTB2, OCRL, GPAM, NOL9, GALNT2, NSUN2, PRPF8, NOLC1, ARMCX3, PFKM, PPP1R13L, SF3B2, EXOC3, RUVBL2, RPL27A, SPTAN1, SUB1, RSRC1, CCDC124, SNX33, AP2B1, MED17, MED19, ZC3H15, CCN1, MED14, JPH1, ISOC1, SMC2, U2SURP, TAF7, FXR1, MAP7D3, NSD3, UPF1, ACTC1, SEPTIN9, PARP1, MYBBP1A, TEX2, MRPS12, UPF2, SRPRA, HSPA9, NUDT21, TNRC6B, RPL23A, PRDM10, TAF12, IQGAP3, RABL6, RPL28, DDX56, MYO10, LSM12, TAOK3, MCTP2, ZNF552, MED10, HNRNPK, SLC27A4, ALDOA, CCDC59, EXOC6, PES1, RPL36AL, CAMSAP2, HSPD1, TNFAIP1, DHX38, NKIRAS2, ARRB2, NUMA1, USP16, SRSF7, BCLAF1, POLR1F, DNAJA2, RPS24, DSTN, PHTF2, CWC25, UQCRH, RPS16, CACTIN, NFIC, RPS10, CCDC88A, PRPF4, C1orf226, PAXBP1, RPL37A, LUC7L3, RRP1, HADHA, SRP9, RPN1, SRSF2, FAM133B, PTDSS1, HNRNPM, G3BP2, RPL5, TCEA1, REPS1, SRSF1, BRCA1, STEEP1, EHBP1, PFKP, RPS11, ERCC5, RBM39

Column: 41467_2025_58704_MOESM7_ESM.xlsx-ZNF385A_vs_NES-Unnamed_1
Genes (1217): MTREX, FMNL2, DDX60L, DHX36, OXA1L, MTMR2, SUPT20H, UTP20, SPTY2D1, PDCD2, RBM26, SPOUT1, RPL36AL, KLHL7, GTF2H4, SLC25A13, JPH2, RRBP1, TCP1, CENPE, H3C14, TRIM28, RBM39, CCPG1, EPB41L4B, H1-5, ZBED5, MED19, BOP1, TES, TFRC, LSM14A, CEP164, HMGXB4, NFIA, SLC35E1, TFCP2, DSG1, DDX18, KIF5B, SEC62, NFXL1, SLC25A11, THRAP3, MICU1, EIF4A3, TMPO, POLR2K, RPLP2, ATXN2L, SMARCE1, GKAP1, MED8, SREK1IP1, SNRNP27, MCM5, RPS9, PPIL4, MACF1, NOM1, RBMX2, ATAD3A, MNAT1, GTF2H3, UPF3B, EEF1G, POLR1E, MYH9, STT3B, CCT3, MAP7D3, VANGL1, ZC3H18, SEPTIN9, RALGAPA1, C19orf53, JPT2, MELK, STEEP1, SMARCA5, RBM15, CTNND1, HOXA5, TJP2, ECT2, DDX1, TOR4A, PRDX1, COPE, CBX3, RPAP2, IQCE, DDX23, TARDBP, NOB1, ERCC6, TDRD3, SRP14, SMOC1, HNRNPH1, GFOD1, SND1, COBL, DDX47, JUNB, CCDC86, DKC1, VAPB, PSIP1, EXOC6B, PBXIP1, SRPRA, SUPT3H, EIF4A1, SLC25A6, RPS19BP1, MYBBP1A, TECR, RPS18, EIF5B, PCBP1, PLCD3, CLTC, DNAJA1, CRTC3, MED16, HERC2, CPEB4, RGS3, DAB2IP, SRSF2, SUCLG1, DDX3X, PPIP5K2, CWF19L2, ANKRD12, CSNK2A1, MED9, ARHGAP39, CALML5, SGO1, TSPYL2, DHRS7B, SREK1, RPS12, TAF12, TEX2, H1-10, SF3B2, ATRX, SH3BP4, FZD6, TAF10, ESF1, ZNF281, PC, TAF2, TADA2B, TOP2A, TAF1, PABPC1, CC2D2A, RFC3, EEFSEC, ARL6IP4, PHLDB3, ZMAT2, MTDH, GOLGA2, DSP, TRA2A, RP9, KANK1, USP10, ELOB, NOL12, RSRC2, CLIP2, CPT1A, MED28, HNRNPU, DHX38, TSPYL1, TADA1, CEP131, TSC1, CHD1, NMT1, NOL7, ZCCHC17, RAF1, DYNC2I1, ARMCX3, OSBPL3, TMEM131, ATP5F1C, ARG1, EIF2B3, IMP4, CSRP1, SBNO1, RBM25, PNPLA6, LARP7, TNK1, ACADM, FIBP, NRG1, DDX42, BCOR, SPICE1, NELFE, NAT10, GEMIN5, PRPF38B, MED26, RPS27L, RPS13, DDX52, DNTTIP1, FXR2, DIP2B, GTF2E1, TFAM, FAM13A, DNAJC1, DNAJB6, JPT1, NDUFA9, RPS8, AKAP17A, DDX24, ACSL3, SAP18, SF3B1, RAB34, MTERF1, STIM1, MICU2, H1-1, CABLES1, ANKEF1, TRIOBP, DHX9, SPTAN1, BMS1, RICTOR, DIAPH1, NPM1, RBM14, KPNA2, CAPZA1, SNX9, PHF6, RACK1, EPS15L1, NOLC1, SLC16A7, CCDC59, MAP7, PHGDH, NOL10, TRMT10C, PCLAF, H2AC6, ERCC2, PCBP2, ASCC3, TCEA1, RCC2, ATP5MF, RRP1B, PRPF19, PRP4K, FARP2, ARHGEF7, PALS1, CKAP2, UTP3, RPS3A, SLX9, FAM111B, TPI1, DSC1, MECOM, ANKRD50, RFC2, RAD50, MAP4K4, DYNLT2B, RPAP3, PPP2R3B, HSPD1, KIF22, IK, EWSR1, PNN, SEPTIN11, RPL26L1, CDK1, ANKHD1, PLEKHO1, SNX33, NOL9, POLR1G, KIF14, RPL15, TTC17, BRCA1, MEAF6, TRIM29, NRDE2, MRPS7, CSNK1E, RBBP7, SPATA2, TMCO1, AATF, NAP1L1, TMCC3, SLFN11, ARHGAP23, YME1L1, DOCK7, ATF6, TRMT2A, TMA16, RPL8, ALDOA, XRCC5, DTX3L, RUFY1, SLC25A1, TSLIG3B, SDAD1, CEP43, SRSF7, DIMT1, HSP90AB1, TFB2M, CCNT1, TAOK2, RPS7, ZYX, PPP1R12A, EXOC1, MINK1, CPSF7, FAM120A, BCAS2, UBTF, EPRS1, GTF2F2, MAP7D2, SUB1, LMNA, EIF2B4, SEC16A, RSBN1, PLEKHF1, LSM14B, KLF16, BAZ2B, CAVIN1, GTF2E2, AP3B1, ANKRD11, REXO5, REPS1, ERCC4, RPL34, KLF5, SEPTIN2, PIP4K2C, AAK1, UPF1, BCR, URI1, CCT4, MED20, NIPBL, CDV3, TAF7, DCD, RPL18, TRA2B, EXOC2, ANKRD17, NKAPD1, SFSWAP, FIP1L1, SQSTM1, RIOK1, HSPA5, GOLGB1, SLC25A3, RACGAP1, SNRNP70, TTLL7, EXOC5, GSPT1, SUPT7L, NONO, CDC5L, UBAP2, KPNA1, SRRT, GTF2H1, KSR1, PRC1, CETN3, DNA2, FMNL3, NF1, EDC4, RPL9, ZBTB1, EIF2S1, IQGAP3, CPLANE1, RPS17, RPS10, MYO10, EXOC7, CCT5, OCRL, DNAAF10, GTF3C3, PDS5B, BAZ1A, MED24, CALM1, RPS11, POLR2C, SRSF4, RUVBL1, SNU13, MORC2, BUD13, CCDC47, CAMSAP1, EHBP1, PCF11, MAST2, PTPN13, PTRH1, OBSL1, NSUN2, PHF8, CTTN, RUVBL2, ASPH, NGDN, CNOT12, UBN1, UTP4, EEF1E1, BOD1L1, TAF7L, RPL38, ODF2, WDR48, ATP2A2, USP6NL, EFCAB7, ANLN, SFI1, SRSF11, MRPS12, PRPF38A, WTAP, PIK3C2A, RPS15A, KPRP, HNRNPA1, RPS23, NOP58, SYTL4, GULP1, TUBA4A, SCAF11, CHAF1B, PQBP1, PFKM, NKIRAS2, CHD6, NAF1, C12orf43, CDK5RAP2, RPL29, CDKL5, RPL27A, RPL35, GPKOW, DDX27, TUBG2, SMC3, CASC3, EIF3G, MOV10, NKTR, RPS6KA4, RPN1, BUB3, ATP5F1B, POLR2E, LUZP1, TAF3, CAT, DHX30, EFTUD2, UQCRC2, YWHAQ, RPL28, CAV1, DDX56, MED27, MKI67, PPP1R12C, NOSTRIN, MAGED2, H1-2, MTA2, CABLES2, SECISBP2L, PRPF4, KIFC3, BRD7, NUCLEOLIN, DYNC2I2, ESCO2, NHSL1, RPS2, MCM7, MCC, SON, PPP2R1A, SF1, SBF1, PABPC4, RPL32, MED12, FAM32A, PRDM10, SMARCA4, LUC7L3, CAAP1, DIAPH3, MED11, EIF2S2, TAF4, TCEA3, FUBP3, UBA52, IMP3, PRKCI, GPAM, DDX46, ZNF207, AP3S1, MED6, U2AF1, TCF25, PPL, MARK3, VIM, BCLAF1, SBSN, MCCC2, ABCD3, FBXO28, TAF8, DYNLRB1, KIF2A, NOS1AP, BRIX1, CEP290, MORF4L2, MAP2K3, CDK5, RPS27A, THOC7, SEPTIN7, RAB8A, MED21, AHCTF1, MPRIP, EIF2A, GALNT2, GIGYF2, ATP5F1A, PDCD2L, PKP2, EIF3I, MED31, H1-0, RTCB, DDX60, RPL14, PRKAR2A, ANXA1, TRIP4, H2AC14, IQGAP1, SCNN1D, AP3S2, ATP1A1, C11orf98, AP2M1, NF2, GAPDH, DNAJA2, BAIAP2, SAP30BP, AHI1, PDE4DIP, PCNT, TCOF1, GRAMD1A, MTCL2, RPL17, PRKAA1, HSPA6, PKN2, RPL4, PUF60, NOC3L, RPL7A, FLNA, MYO5A, MFAP1, EZR, USP16, TNRC6B, G3BP1, PRPF8, THOC1, ATP5PO, JAK1, THOC5, CXCR4, EDF1, PPIL3, CDKN2AIP, RAVER1, LRRFIP1, RPL24, AP2A2, GPATCH8, HNRNPF, AP2A1, GNL3L, CFL1, SENP2, ALPP, HNRNPC, RALGAPB, LSM12, NIFK, HSPA9, ERCC5, CEP170, SLC25A10, CPS1, TPX2, RPL3, NOP14, PRRC2C, FLII, RAB11FIP2, TAF9B, ERAL1, CDC42BPB, UFL1, MATR3, NUMA1, NOSIP, RPL30, PFKP, TRIO, POLR2A, PHB2, NSRP1, RFC1, LGALS1, ZC3HAV1, UNC45A, SRRM1, RAI14, RPL23A, UACA, PRPF6, TBC1D2, POLR2H, OSBPL8, ASDURF, TKT, CCT7, PHTF2, AURKB, LRRC47, BAG2, DDX41, UQCRQ, DARS1, ELOC, GPATCH1, ESYT1, CDK11B, PTBP1, EP300, SF3B5, BRD9, ATXN2, USP7, U2SURP, TPM4, MED30, GRAMD2B, UBAP2L, TBCCD1, MLLT10, SURF6, TBC1D10B, UPF2, MAP4, POLR2B, CAVIN3, SLK, SNRPD3, TMCC1, MIDEAS, NOP9, RPL31, AHNAK2, CCDC50, GTF3C5, EIF3L, KLHDC4, TTK, RBBP4, RPL19, PPFIA1, DOCK9, RPSA, RPS5, SRPRB, SNRNP200, TUBB6, SNRPD2, YWHAB, POLR1B, MCRIP2, PHF10, FARP1, PINX1, LDHB, AKAP9, ECM1, NOP53, FXR1, HEXIM1, DAXX, NUDT21, EIF3A, LRRC59, CIRSR, BBX, FTH1, ARID2, TBL2, PDAP1, ARHGEF2, CCT6A, SLC7A5, PRKDC, PNO1, H2AZ2, MTMR1, SRSF6, ADNP, HAUS8, DHX15, HIGD1A, RRP12, NSD3, RPL23, ERC1, DDX17, JUP, CGAS, GTF2F1, CLK2, FRG1, ABCF1, FAM50A, ZC3H11A, RPS25, MCCC1, MYO1B, SEC61B, POLR1F, NAA15, PSMA5, POP4, MED7, ARGLU1, EPB41L5, PGAM5, AGK, SERBP1, AP3D1, EIF4B, AP2B1, FBN2, NUSAP1, NUFIP2, PLEKHA7, C2CD5, ERCC3, MRPS11, RPS16, RPL21, CETN2, FMR1, FAM133B, TAF13, KIF4A, SP110, SYDE1, UQCRH, CAPRIN1, AGTPBP1, ACACA, PHETA1, CWC25, DSTN, NOP56, CCN1, NOPCHAP1, PSMD4, NKAP, GTPBP4, BEGAIN, GTF2H2C, SRFBP1, RPL6, KTN1, KHDRBS1, POP1, SRGAP1, SDCBP, NFIC, S100A10, G3BP2, TAF5L, PFDN2, DTWD2, KIF21A, EXOC4, OTUD4, HADHB, KAT7, COPA, GNL3, ABCF2, MED17, ADAR, PHLDB2, SMARCC1, NEK7, EIF3D, AMPD2, EIF5, LARP1, DNTTIP2, RPS27, LUC7L, CDC20, RNASEL, AURKA, LUC7L2, C1orf35, DDX54, TRRAP, YWHAZ, CAMSAP2, PHLDA1, TULP3, PPIA, ZMYM1, PIH1D1, EIF4G2, H1-4, HSPB1, SNW1, TBC1D30, CLINT1, THOC3, FNDC3B, HSPA8, RPS3, GATAD2B, NUMBL, EIF3C, ZGPAT, SRSF3, MCTP2, PRRC2A, TUBB4B, CCDC88A, NEURL4, MED10, AIMP2, PHTF1, RNPS1, H2BC14, DGKD, TADA3, SERPINH1, SBF2, RPLP0, SNRNP40, SGPL1, RPL10, LYAR, ZNF552, MED23, FABP5, RTRAF, DDX10, STK10, RPS24, YTHDC1, PPP2R2A, RBBP6, EIF3H, SMC2, HMMR, RRP1, SACK1D, TAGLN2, CHD2, TANC1, CACTIN, TYK2, PKP3, POLDIP3, CEP55, RBM33, RARS1, RSRC1, TUFM, MCM3, DNAJC9, RPL13, PKM, YTHDF2, THOC2, FARSA, NAA40, ZFP91, MTCL1, RPS4X, REPS2, NFKB2, SMARCC2, EIF3F, RPS6, NOP16, EPB41L1, RPL37A, SCAF1, SGF29, TANC2, FUS, DDX5, ATAD5, SQOR, PLEKHA2, CCT2, TOP1, RPL27, ABI1, CDC6, EMD, RPL22, MPHOSPH10, TNFAIP1, SGO2, HKDC1, ATAD3B, HNRNPM, DEK, TAF5, MAP2K7, CCT8, TRAM1, CSNK2A2, POLR2M, EXOC3, CSDE1, SF3B3, SRSF1, COIL, ACTC1, BMP2K, PDIA5, KIF2C, RPL10A, AHNAK, HMGB1, CCDC124, PKP4, MYO1E, HNRNPK, MAP4K3, TSR1, RPS14, LDHA, DDX49, LARP4, PRMT5, TFIP11, RPLP1, PRR11, C1orf226, RAB11FIP1, HELLS, PARP1, MRPL14, SNCA, JPH1, TACC2, TTC3, ISY1, NCAPD3, GNL2, AGAP3, LTV1, ISOC1, PRPF3, WBP11, ZRANB2, OSBPL6, PCM1, PUM1, TJP1, EIF3B, AIMP1, PKP1, LPL, SLC27A4, PGK1, ZNF385A, EEF2, PARD3, KIF23, RPS20, SRP68, EEF1D, TRIP12, CEP350, MED22, RPL18A, RSBN1L, SLC16A1, TXLNA, YTHDC2, MAT2A, MYCBP2, LAS1L, EXOC6, CPSF6, SRSF10, XAB2, MED1, ARHGAP26, EIF2S3, WDR77, SACK1H, SRSF5, WDR3, RPL7, PHRF1, CKAP4, RAD21, CHERP, LIN7C, NOC4L, KARS1, SRPK1, IFRD1, MSH6, NUMB, RPS19, TNRC6A, IQCB1, PIP5K1A, SACK1B, RALBP1, SNTB2, PRPF40A, CHD4, THOC6, SMARCB1, HBS1L, RBM17, XRCC6, SLU7, IPPK, HSP90AA1, MED4, ANXA2, EIF2B5, SCRIB, SMC1A, MSN, DDX21, SYNE1, ACIN1, MED14, SELENOH, SFPQ, NTPCR, PTDSS1, PFN1, HSPA1A, FTSJ3, PRRC2B, RPS26, PLK1, H4C9, SPTBN1, RBM27, ESYT2, S100A6, SLC25A5, ANKZF1, SDF2L1, IQSEC1, HACL2, PAXBP1, RPL26, DPM1, ARRB2, C12orf57, MYO1C, ANKRD26, DYNLL1, FAM13B, CDK12, DHX35, ZNF609, UTP14A, RASAL2, NHERF2, RPL11, U2AF2, DHX16, MYO9B, CEP78, TAF6, ENO1, C1orf174, TCERG1, SRRM2, PHIP, POLR1C, PES1, SRP9, AFF4, NHP2, SART1, FEN1, STAU2, RAB11FIP5, FAM76B, PSMD3, SMAD2, PFKFB2, MED18, STON2, IFI16, TNFAIP2, TAOK3, AFG3L2, SMC4, FBL, OTUD3, TBC1D10A, PELO, GTF3C1, MED15, GATAD2A, ARAF, KNOP1, MYL6, MED29, DUSP11, METTL13, POLR1A, MAP7D1, ELOA, BAIAP2L1, GRWD1, EIF3E, MYO9A, CTNNA1, RPL12, TXLNG, CSNK1D, NHSL3, CD2BP2, ARHGAP10, MAGEB2, CCDC12

Column: 41467_2025_58704_MOESM7_ESM.xlsx-NLS_vs_WT-Unnamed_1
Genes (1151): NOL6, MIDEAS, CIRSR, DHX15, MED21, PRPF8, MACF1, YTHDC2, YME1L1, GRAMD2B, SLC25A13, MELK, FIP1L1, RPL7A, C1orf35, GNL3L, PUF60, METTL13, DIAPH3, JPT1, HSP90AB1, DAXX, PDCD2L, SFPQ, SNX9, DYNLRB1, DDX24, PPM1G, GAPDH, DHX8, PRPF31, DDX17, PDIA6, SEPTIN9, RPLP1, RPL5, OTUD3, CCDC174, C2CD5, ENY2, RPL38, MED24, MYO6, LTV1, RAB11FIP2, WTAP, RNPS1, MCTP2, MRE11, PRKDC, MAGED2, MRPS14, PHLDB2, CCDC137, FBN2, MAP7D2, EXOC1, FMNL2, RPS27L, ZNF638, CDC42BPB, SRSF5, SRRM1, KPRP, HSPA6, CWF19L2, PCM1, DNAJC9, NKIRAS2, MCM7, PRP4K, BAIAP2L1, POP1, EIF4A3, ANKRD50, AAK1, LUC7L, SF3B5, NOP56, ANKRD11, CDK1, DSP, SLU7, PGK1, MYO9B, BRD7, SRSF1, C8orf33, DCD, GPAM, NUDT21, ABCF2, TRIO, FAM13B, RPS16, TOP2A, PCNT, MCM3, SUPT16H, GPATCH4, RAB11FIP1, PES1, PRRC2B, DDX47, KIF22, DDX5, EEF1E1, RUVBL1, ZRANB2, EIF2S1, DDX41, OSBPL6, NFIA, MED11, IK, RPS9, DHX30, CPSF6, RPS4X, ZC3H11A, NOL9, TRIOBP, MED7, NSUN2, BCOR, PHF10, SON, FBXO28, BLM, FTSJ3, GPATCH8, RPSA, MYBBP1A, NUFIP2, PCBP2, SMARCC1, MECOM, CDK5, HSPA9, SNRNP70, TRIM28, CCT8, RBBP7, GTF3C5, UBN1, NOB1, H3C14, MSH6, ARHGAP26, NOSTRIN, EIF3H, TAF5, ATXN2L, CAV1, BUB3, ENO1, RIOK1, H1-10, DDX27, SF3B1, CLINT1, TNFAIP1, SUGP2, PFN1, DNTTIP1, FARP1, TANC1, TADA1, POLDIP3, RUVBL2, MCCC1, RSBN1, GTPBP6, CCT6A, SACK1D, NOP16, DTWD2, ZFP91, FXR2, SP2, MSN, RARS1, ESF1, POF1B, KLHL7, PAF1, DDX21, SMC4, FAM50A, CASC3, RPL28, PLK1, SART3, SNU13, DARS1, HDGF, ORC2, MED27, DIP2B, REPS2, MYO1B, SMC3, MRPS11, TADA2B, UTP14A, TCF25, UACA, RPL37A, CSNK2A1, HDAC2, HIGD1A, PPFIA1, SBNO1, RPS11, OSBPL8, SERBP1, KANK1, PPP2R3B, RPS13, FUS, GTF2E1, MRPS12, EIF2B4, MRPS7, EIF3C, MARS1, YWHAQ, CKAP2, RPL29, RPL12, ZC3H15, KIF2A, MAP4, NELFE, C1orf226, DNAJA1, DDX54, SF3B3, TRA2B, SURF6, BACC1, RPS24, PRCC, SUCLG1, TOX4, CLSPN, PPIL3, KIF23, CHAF1A, CEP350, EXOC2, MKI67, SMARCA4, LUC7L2, EXOSC3, EIF2S3, CABLES1, HNRNPUL1, FAM111B, WDHD1, ATP1A1, DHX16, PAPOLG, GNL2, BYSL, JPH1, EIF5B, SGO2, USP10, RSRC1, SRSF2, RPS14, MLLT10, TAF2, EIF4A1, AHI1, DDX52, POLR2M, RFC2, CCNL2, PARD3, CLIP2, COIL, CD2BP2, PPP2R1A, CCNL1, TJP2, H4C9, KARS1, SENP2, PPIL4, MAGEB2, SLX9, EPB41L4B, NOP14, KIF14, RPL26, ERCC5, GOLGA2, RTF2, HADHA, PKP3, RBM26, MED16, REPS1, HMGXB4, CDC20, FXR1, SMARCA5, SNW1, KIF18B, SRRM2, RRP7A, TUBA4A, SSRP1, TPI1, RPL23A, HSP90B1, UNC45A, HNRNPH1, RFC3, ATP5F1B, RPS15A, RRP12, RPL27A, SRSF6, KLF10, H2AZ2, H1-5, ARHGEF2, C11orf58, BMS1, RPL34, PC, TCOF1, UTP4, EXOC7, SPATS2, EIF3A, TSR1, WDR87, MYO1C, TFPI, KNOP1, SDAD1, THOC1, GPALPP1, AP2A1, PHF6, NRDE2, MED8, RPS23, RPL10, XRCC6, NEURL4, NOL10, RBM33, LYAR, HMGB1, IFI16, TAF1, C19orf53, PHTF1, RPS19BP1, TAF1C, NOP9, ELOA, FEN1, CTR9, POLR2H, ACIN1, MICU2, DIDO1, AP2B1, POLR1E, SCNM1, LAS1L, UIMC1, SMARCE1, SRP14, DEK, ARL6IP4, SLC27A4, SACK1B, PIP5K1A, MTA1, AGTPBP1, NUMA1, AGK, TMCO1, ERC1, TYK2, EIF3F, EWSR1, EMD, JADE3, ZC3HAV1, RBM17, GTF2E2, EEFSEC, EIF5, ZC3H4, TCEA3, MBD4, MCRIP2, MPHOSPH10, LUC7L3, SACK1H, GPKOW, PDAP1, TRRAP, HELLS, NOP53, TMA16, NKAPD1, CAVIN1, RPS27, DHX37, KIF2C, SRSF7, AP3S1, ABCD3, SRPRB, CHD8, RPL7, ERCC2, PHRF1, IARS1, RPL27, RBM27, EZR, RNASEL, LDHA, RALBP1, ZNF207, SRPK1, TGS1, CCNT1, PPIA, TUFM, OSBPL3, RPS8, MAP7D3, LGALS1, GTPBP4, CNP, RPS19, CWC25, MYL6, RPS5, TCP1, CEP170, PLEKHA2, ELOC, XRN2, BRD9, PPP1R12A, STON2, TFAM, GTF2H1, TAF9B, RCC2, ANKRD26, DYNC2I1, PNPLA6, CTPS1, DDX42, PGAM5, HDGFL2, NOL12, WDR70, MORF4L2, RBM15, MED28, SLC16A1, PRPF19, GNL3, ZNF800, DDX56, RPL31, SMARCB1, AHNAK, PQBP1, POLR1A, DCAF13, TAF15, PRRC2C, MYO10, CCDC47, FBL, SLC7A5, CSNK1D, MRPS9, NKTR, EPRS1, PSME3, RAD54B, RPL13, GIGYF2, RPS7, ESYT2, H1-0, PCLAF, ANXA2, DDX3X, FABP5, TRAM1, IQCE, AHCTF1, RPL3, FAM133B, ARID2, CHD2, THOC2, MCM10, EXOC6B, RBBP6, MAP4K4, MED31, CAAP1, ATP5F1A, SRP9, AP2M1, TMCC3, H1-1, TXLNG, PRKAR2A, MED20, G3BP2, DHX38, NGDN, ARRB2, TSLIG3A, ZMAT2, TFIP11, DDX46, ELOB, SBF1, TAOK2, ZNF148, MYO5A, MED19, PFKFB2, CCT5, JPT2, MFAP1, MAT2A, MYH9, MEPCE, GALNT2, LARP4, AP2A2, PPP2R2A, SLC25A11, SMARCC2, GTSE1, PPIP5K2, DSTN, USP39, TXLNA, PKM, TAF7L, CENPF, SMC1A, RPS17, TJP1, MYO1E, HTATSF1, KAT7, PCNP, TPM4, DDX10, MED26, EEF1G, PPP1R10, LDHB, PRPF40A, EDF1, TCERG1, EXOC4, MED10, BAIAP2, ANKHD1, AURKA, SRSF4, TBC1D10B, PRRC2A, CKAP4, MCM5, NUCLEOLIN, BAG2, PHF3, TAF6, HSPA5, CEP55, CAPZA1, BUD13, RAN, CHERP, CLTC, NAP1L1, HNRNPU, ODF2, KHDRBS1, SFI1, RSBN1L, C12orf43, EEF1D, PELO, PHLDA1, PFKM, H2BC14, AP3D1, LSM14A, DAB2IP, ECT2, UPF1, ZGPAT, U2AF2, HNRNPA1, OGT, TANC2, RPL14, NOL7, NHERF2, XAB2, TAF8, DNAJC30, MED12, SQSTM1, CAMSAP2, RSRC2, COBL, CHD1, LSM12, ZC3H14, TDRD3, SCAF1, PRC1, DHX36, ESCO2, HLTF, NOSIP, CBX3, PDIA5, CEP78, EIF4B, ABCF1, EPB41L5, NAT10, SEC61B, RPL11, SYNE1, ATXN2, TUBB4B, POLR2C, SPOUT1, NOC3L, CDKN2AIP, POLR2B, FAM32A, GFOD1, CDKL5, PRMT5, LPL, RPL19, BPTF, PPP1R12C, RASAL2, ANKRD12, SCAF8, PFKP, CDCA2, SRSF10, SRSF11, BAZ1A, SGPL1, BRCA1, ADNP, HKDC1, TAF13, DIMT1, MINK1, PKP2, SMARCD2, TBL2, C12orf57, SMOC1, HMGA1, MTDH, DDX60, NOS1AP, CETN3, RPUSD4, TSLIG3B, RUFY1, ATP5PO, CCPG1, MTA2, SND1, SF1, KPNA1, SRPRA, ABT1, PHF8, PABPC4, ERLIN2, MED23, NSD3, RPL22, SRFBP1, ZC3H18, SUGP1, ZNF609, BCLAF1, CCNT2, DNAJB6, FARSA, GTF2F2, ZMYM1, LIN7C, H1-2, KPNA2, LRWD1, POLR1G, OTUD4, REXO5, TAF6L, S100A10, NOM1, BCAS2, H2AC6, PRPF38A, RPS25, AKAP17A, AMPD2, ZNF281, CCDC59, THOC7, FLNA, PSMA5, H2AC14, PHGDH, ACACA, TSPYL1, NUFIP1, RPL6, GPATCH1, CFL1, TPX2, CDC6, TAGLN2, RABL6, SUPT20H, EIF3D, LMNA, FNDC3B, CCDC88A, MED22, TRMT10C, FRG1, ZNF24, RPL35, GTF3C3, ERCC3, AFF4, ATAD3A, RAD50, TOPBP1, AATF, FIBP, TUBB6, RPS3, PTPN13, CC2D2A, MED1, TSPYL2, MPRIP, KIF20A, PTBP1, HNRNPM, ZBED5, RPS27A, SREK1IP1, RRBP1, FAM120A, MRPS17, MED29, PRPF6, DKC1, YY1, SNRNP27, ATP5MF, PLCD3, SLC25A6, ADAR, PRPF38B, RRP1B, RPP38, RICTOR, MED30, YTHDC1, FLYWCH2, WDR55, SGO1, SLC25A3, HSPA1A, SYTL4, SNRPD2, ATAD3B, IQGAP3, RPL18A, RFC1, SF3A3, NHP2, TAF10, TRIP12, DPM1, HMCES, KIFC1, NUSAP1, CCN1, CHD6, DTX3L, NUCKS1, RPL17, SRSF3, PSIP1, MED14, FTH1, ISOC1, RAB8A, UQCRQ, IQCB1, EIF3G, DSG1, SUPT7L, VIM, TAF7, NOC4L, RPL21, RPS12, GATAD2B, TADA3, MED15, SF3A1, TMCC1, RPL26L1, JAK1, RPAP2, CAVIN3, U2SURP, PNN, JUP, HSPB1, CTTN, FAM13A, RPL10A, RTCB, SF3B2, NPM3, DDX1, SETX, TOP1, PBXIP1, NUMB, TNK1, REXO4, FLII, NCAPD3, DSC1, CPLANE1, IMP4, POLR1B, TBC1D2, GTF3C1, TAF4, EIF3I, CTNND1, PNO1, C1orf174, PINX1, RRP1, HNRNPF, ATP5F1C, LRRC59, MED17, SNTB2, RPL23, VANGL1, POLR2A, RFC4, KIF4A, PRPF4, AP3B1, CEP164, WDR77, EEF2, HADHB, SLC25A10, RPL15, SDCBP, GULP1, NSRP1, CBX8, DNTTIP2, ASPH, RALGAPA1, BOD1L1, KLF5, SAP30BP, TAF3, MED6, SCNN1D, RPS3A, HMMR, MORC2, YWHAZ, CALML5, TCEA1, PCBP1, SRGAP1, PHB2, NAF1, RPL37, POLR1F, URI1, PRDM10, THOC5, CDK11B, RBMX2, SLC25A5, SBF2, CMTR1, LARP7, BAZ2B, FMNL3, YTHDF2, RING1, RBM39, ARAF, RRP36, TARDBP, SMNDC1, RACGAP1, SENP6, ZNF552, IPPK, RPL30, TRA2A, UPF2, NFIC, GRWD1, JPH2, MOV10, COPA, EXOC6, ARHGAP23, MRPS31, TRIM29, CDC73, CABLES2, HNRNPK, DHX35, MEAF6, SMC2, DDX49, PHF2, UBA52, NOLC1, ZBTB1, RAI14, BUD31, RP9, ERCC6, AKAP9, SCAF11, EIF3E, HSP90AA1, EIF2A, EIF2S2, RPS26, NFXL1, AURKB, UBTF, HSPD1, UBAP2L, ARGLU1, WDR3, ATAD5, MECP2, MAP4K3, CDK12, H1-4, POLR2E, NPM1, TNFAIP2, PRKCI, ZCCHC17, RBM25, GTF2H2C, NOP58, TMPO, UPF3B, CSNK2A2, RPLP2, PTRH1, AGAP3, SMU1, RALGAPB, TECR, PTDSS1, RBM14, RBBP4, MNAT1, THRAP3, PRPF3, NRG1, NIPBL, RPS18, EIF4G2, LSG1, BBX, AIMP1, WIZ, ILKAP, ALDOA, GTF2H4, UFL1, CDC5L, NONO, RPS2, MRPL14, SNRNP200, SERPINH1, SGF29, PPIL2, EIF3B, MTCL1, MTREX, TAF12, SPTBN1, U2AF1, HEXIM1, EDC4, ARHGAP10, RPL18, FMR1, DNAJA2, CACTIN, LARP1, USP6NL, PABPC1, PARP1, SUB1, RPS6, FARP2, RPL4, NF2, PRDX2, DDX18, CDCA5, UTP3, DYNC2I2, RPLP0, GTF2B, POLR2I, TBL1XR1, CPSF7, NKAP, ANKZF1, PDIA3, SP110, UTP20, MATR3, EFTUD2, ATRX, MAP7, BMP2K, PHTF2, SQOR, SMAD2, UQCRH, ANLN, GTF2H3, SREK1, MED9, SRP68, PIK3C2A, MYCBP2, WBP11, RPL8, TBCCD1, SNRNP40, OCRL, HACL2, PCF11, CAPRIN1, CETN2, RAB11FIP5, NUMBL, CPT1A, SART1, JUNB, HSPA8, RPL32, IQGAP1, IPO7, KTN1, NHSL3, THOC6, CDK5RAP2, RPL24, NSD2, POLR1C, DDX23, CCT3, MTMR1, ISY1, DDX60L, SPTY2D1, RPL36AL, MED4, HBS1L, PAXBP1, SNX33, DNAJC1, GATAD2A, USP16, EPB41L1, RPL9, SLC35E1, ACSL3, STEEP1, MICU1, NBN, BOP1, SLC25A1, IMP3, CCT4, SCML2, NIFK, RPS20, CHD4, PRDX1, CCDC124, ARG1, CCDC86, USP7, GTF2F1, PLEKHF1
